Paper: PMC13812069 (part 7 of 8)
Source: Rummagene, which extracts columns of genes from supplementary tables. Genes are given as human symbols even where the study used another organism, and not in the table's order.

Column: 41467_2026_77781_MOESM7_ESM.xlsx-Human_Macaque_TreeShrew_Cluster-Unnamed_5
Genes (75): BRD3, KIFC3, SEMA4A, ANKUB1, DCC, PPP1R12B, SIRT4, DZANK1, TTC39B, KIF27, COL25A1, GOSR1, SENP2, EFHC2, TRDN, UBXN11, QRICH2, EMC9, NOVA2, NEBL, ANKMY1, TMF1, FAM13C, AFF2, CCDC192, DDR2, ZSCAN2, USP44, NTN4, ABRA, TEKT3, REEP1, TOX3, ENOX1, MYO3B, ULK4, GAS2, TMEM64, EBF1, WRN, CADM1, SLC38A9, SH3TC2, VWA3A, ZDHHC20, NDRG3, ARHGEF17, HCK, SLC24A2, MAST4, SARAF, RAB27B, FOCAD, PLD5, TMC7, WDPCP, PINLYP, CAGE1, CYP11A1, CSGALNACT1, MYO5B, USP50, DIS3, TMEM144, ELAVL4, WHRN, CLCN3, ELOVL5, MMP28, FLACC1, LGI1, CCDC91, SPART, DUSP10, KDM4C

Column: 41467_2026_77781_MOESM7_ESM.xlsx-Human_Macaque_TreeShrew_Score-Conserved_gene_scores_across_3_species_human_monkey_tree_shrew
Genes (682): FBXO47, SLC35F1, CBX5, DROSHA, ANGPTL1, SF3B3, SLC9A7, TMEM41B, TRABD2B, ZMPSTE24, ACOT13, FLACC1, CSMD3, MTMR9, CNOT3, SYNE2, NISCH, ZMIZ2, FAM13C, CSTF2, IQCB1, EYA2, MMP28, BOC, CD2AP, LRRIQ1, CLCN3, SLC25A17, POFUT1, PRSS48, GOSR1, EIF2B4, FAH, DYNC2LI1, LRCH3, DPPA4, C2CD5, NAE1, HTRA2, TMEM164, GDE1, REEP1, COL1A2, MAP2K4, WRN, OXCT1, TESMIN, MARK4, DENND4A, ERAL1, REEP5, PCED1A, AQP11, PRKACB, MARCKSL1, KDM7A, COL25A1, MCMBP, CENPI, LRRIQ4, TRIM41, MPHOSPH10, RAD54L, SLC39A10, HCK, AFF4, NCKAP1, NFATC2IP, CAPZA3, CIAO1, RECK, TNC, PKD2, FRAT2, SLC39A6, FARSB, GALC, UBE2J1, CCDC110, TANGO2, TOX, RAB18, PBRM1, WDR70, LACTB, CTTNBP2, CHIC1, VPS4B, RPE, PTPRO, MTHFD1L, PAQR3, CCT8, BLMH, KLB, EFCAB5, BAZ1B, COG1, TAF3, EEA1, BUB1, PLCB4, NHS, KLHDC10, PFN3, RNF17, NEK10, SACS, DNM1L, LMF1, DMXL2, MCM10, FAM181A, SMC4, TRDN, RRP1, FAM168A, CALCOCO2, TRMT6, HSD17B10, REPS1, NELFCD, ALAS1, RAB22A, IQSEC2, ERMARD, PTBP1, GCFC2, ABHD5, KLHDC1, TRMU, TTC39B, EIF2A, LOXL1, SH3TC2, KDM4C, CSRNP2, PSD, DCLK1, KHDRBS3, CCDC6, TOPAZ1, ZCCHC7, TEX10, CEP290, PRPF6, TRPM7, VSTM4, PTPN23, GLCE, PHF3, PALB2, ANO6, CGGBP1, TEKT3, PRMT7, CERS5, TTYH1, MYO1B, FGFR2, LCMT1, LRP6, STK4, TBP, MARF1, TIAM1, BCORL1, OPHN1, VWA3A, TXNL1, CCDC91, SLMAP, XPNPEP3, SND1, ARHGAP22, SSBP3, DIS3, CD99L2, RECQL5, MGAT4D, FAF1, ASPH, NTN4, ENOX1, NOL11, ZDHHC20, PHC2, TOX3, ILKAP, SLK, STXBP3, MLLT3, ADAM10, ARHGAP23, NIF3L1, USP28, CHDH, CFAP69, ADAMTS6, ZWINT, XPC, SDC2, ALDH7A1, CLCN5, PRMT3, TPCN1, RFX7, PEX3, MAP3K2, ITSN2, TPGS1, ABTB1, STPG2, FBXO33, PCNX3, GPANK1, DYNLL2, PROSER3, KLHL2, CCNB1IP1, BAG5, ANKUB1, TMEM64, LETM2, TACC1, CALCOCO1, TRABD, EIF2B1, TCERG1, CYTH3, TRAF2, KANK1, MTBP, HEATR1, ARHGAP1, MYO3B, CNOT10, MTHFSD, GABPA, ARHGEF17, MYEF2, DCDC2C, PLAAT5, EXOG, SENP7, NLRP12, NECAB1, BRD3, MYO1E, SEC16A, FNBP1L, NOVA2, TTC22, CCT6B, ZSCAN2, CCDC158, BMPR2, ZNRF2, DCC, ACVR1, XYLT1, CTBP2, IDH3B, SIRT3, ASCC3, ZBTB46, MAP2K3, SENP2, MBNL1, NR2C2, DZIP3, CSPG5, GPN2, LYPD6, EMC9, SART1, CHSY1, CPSF7, EFHC2, AP1S2, CCDC192, PLCB1, NEBL, NOTCH4, DOCK6, FOCAD, PHTF1, N4BP2L2, GOLGA7, MYH9, NDRG3, PTPRK, DHX37, PRPF40A, SLC16A10, NOVA1, SPATS2L, SCML2, USP9X, DUSP10, RHOBTB3, POLD4, KCNB2, MOCS3, NSUN7, FBXW2, FAXC, AFDN, SMNDC1, PRTG, TENM1, TMC7, ARMC8, NBEA, RAD51, ARL6, RNF216, DHX36, MRPS18A, CNOT7, PEX13, RBM45, CLPX, BBS9, USP44, ELL, CLK3, MRPL22, LMF2, CFAP99, SMIM13, ELAVL4, UMPS, ZC3HC1, DNAJC8, CLSTN2, ARF6, LEMD3, CC2D1B, KAZN, GINS2, LCOR, PRDX6, RNF40, ABCC4, TLN2, SLC38A9, UBXN11, COMMD9, MPZ, CDCA5, CYP11A1, AP3M1, DACH2, RSL1D1, CACNB4, PPP1R12B, CAGE1, IARS1, VPS13B, TMPRSS11F, MAST4, ACSS2, EXOC1, ARHGEF39, EFR3A, AGFG1, CCDC116, SCG5, VCPIP1, TBC1D22A, FGFR1OP2, CASD1, NFKBIB, PANK3, POLR1C, ADCY2, PTPRD, DHX15, ADGB, PKN2, SARAF, ARID3B, RAPGEF1, ADAMTSL3, RAB11FIP3, KMT2E, KDM3A, TRAK1, SACM1L, PIKFYVE, SUGP1, SLC30A6, CLYBL, NPAT, SUSD4, CIAPIN1, IVNS1ABP, LRRIQ3, SIRT4, SLIT2, DNAJC1, SLC25A40, FKTN, PHRF1, PPP4R3A, ZMYM5, SMYD3, BCL11B, PARVA, RANBP9, POLR3B, RAB28, PPP4R4, PDXDC1, UCHL1, FAT1, PWWP3B, MET, DTWD1, POLA2, ARV1, KLHL29, TENM3, FKBP15, TNRC6C, PPARA, VCL, CFAP77, GRAMD1A, SYCE1L, CCNY, AZI2, E2F4, FUT8, OFD1, CCNC, BICD1, CYFIP1, ITPR2, DDR2, GPR107, INTS2, CABIN1, ADGRG6, HINFP, GAB3, MXD1, TMEM144, DLG1, RBM28, PHF23, ACTN4, EXT1, SLC26A8, GPAT2, NAA16, RAB27B, TRNAU1AP, CADM1, HIF1A, CRAT, SH3RF3, OTUD3, E2F6, TIPIN, CCDC122, FAM241B, MINK1, UBXN4, SH2B3, PITPNM3, RECQL4, ZMYND8, SMARCA4, RCC2, ELOVL5, MTM1, IDH1, FGF13, GLIPR1L1, PCF11, TMEM117, GAB1, LRRC41, CAPNS1, GTF2IRD1, DCBLD2, EPHA7, ARHGEF12, ECT2, KIF27, PCMTD1, GLT8D1, JOSD1, FBRSL1, PPP6R3, FAM114A2, GFPT1, STXBP4, PIBF1, UBAP2L, U2SURP, PRR16, NRF1, CAND2, CHRDL1, PISD, SLC24A2, XPR1, OLA1, CDCA7L, ARL13B, CYYR1, THAP6, MRPS27, TAF11, DRG2, GLMN, PATZ1, ATP8A1, RORA, SLBP, ANO1, ANKEF1, TBC1D2B, INPP4A, TRPM6, MKRN2, SVOP, RNF114, RXRB, ULK4, PPP5C, SLC44A1, FAM219A, SPART, TGFBR1, SYT1, XBP1, TMTC2, FOXP1, AURKA, RBFOX2, CSGALNACT1, BAP1, WDPCP, USP50, BRD2, KDM5D, MRTFB, CCNT2, PTP4A1, DDX41, AFF2, INSYN2A, PTPN3, CD9, PPFIA1, FBXO11, KIFC3, EBF1, NEK2, NUDCD3, RAD18, PEMT, MCTP1, PARN, PIK3CA, NCAPG2, FSIP2, SEC23IP, SUMO3, PTCHD3, OSER1, HOOK1, PINLYP, HOMER1, PPAT, HHIPL2, PTPN21, IGF2BP2, STARD6, SAMD13, ANKMY1, ZBTB44, SERPINA5, DSCAML1, FANK1, WDR76, QRICH2, LGI1, GNL1, MBTD1, AP4S1, RGS3, ACTL6A, SMAD4, NFIA, PLAAT1, MORC4, RABGAP1, MORN3, GPHN, KIF3A, NOX4, CNTRL, NHLRC2, MSRB3, LONP1, M1AP, RAE1, NUB1, ZFYVE9, CTC1, ITGA2, SLC25A43, KIN, FAM186B, PRUNE2, HSPBP1, CHTF18, FANCL, SCAI, DZANK1, RRM2B, GNB1, MYO5B, TGS1, SMAD6, UBR4, UBE3C, GRB2, USP31, MTMR4, DNAJC19, CLINT1, NCAM2, NUMA1, COBL, SMC3, ETNK2, HNRNPR, NLRC3, LAMC1, SGF29, ABCA12, PLD5, RFC3, SCUBE1, FRMD4B, NUP88, ABCB7, OSBPL9, GAS2, NSD1, STRADB, PPP2R2A, TMF1, JPT1, AUNIP, WHRN, GPKOW, LCA5, WNK1, UBL7, TPGS2, FBXO7, MAPK1, DGKE, TDRKH, DMAP1, CENPL, VPS11, REXO2, SEMA4A, ULK1, ABRA, BMPR1B, CSNK1D, HTT, NOP58

Column: 41467_2026_77781_MOESM8_ESM.xlsx-Conseverved_Markers-Unnamed_23
Genes (310): PLXNA4, KCNK2, PCDH9, PAX5, ZHX2, KSR2, KIF6, ITM2B, DOCK5, ALK, PRICKLE2, CPAMD8, THRB, CA10, AVEN, THSD4, SDK1, COL21A1, PRKCQ, RBMS3, SLC44A5, RAB11FIP4, TNRC6A, KCNQ3, CNTN3, KCND2, TRPM3, DCC, LRRK2, SLC24A2, NCALD, NECAB1, LRP1B, PDE1C, EPHB1, PPP2R2B, WDPCP, SPOCK3, BTF3L4, JAKMIP2, DPEP3, HMCN1, NTRK3, CTTNBP2, PTPRT, COL14A1, SLC4A10, EDIL3, GABRB2, SHROOM3, AKAP6, SLC4A4, ANKS1B, ITGB4, POU6F2, CCDC148, KCNN2, CHD7, ZNF608, P2RY14, CEP128, CTNNA3, DGKI, CDK17, FRAS1, NTNG1, CACNB2, VAV3, RORA, CLVS1, FHOD3, DNAH11, LHFPL3, MARCHF1, GALNTL6, MTUS1, ANK2, RFTN2, ADAMTS18, LMX1A, LRRC4C, MEI1, TMEM178B, GNA13, STK24, KMT2C, HAVCR2, CNTN1, GRIN2B, PLB1, PTPRZ1, CBX5, CNTNAP2, EYA1, HNRNPF, BANK1, FSHR, KYNU, GRIA1, SLC24A4, ATP10B, FAR2, SYT17, GPC5, DGKB, PTPRK, ADGRB3, UNC13C, SFMBT1, ZNF385D, TEC, NYAP2, PKHD1, RBMS1, DOK6, TRDN, EXT1, ADAMTS20, MAPK4, CCDC172, EGLN3, DACH1, ALCAM, GPR158, ARFGEF3, RYR3, ARMC3, SLC25A21, CDH3, TMTC2, BICC1, EPHA3, VWC2, CRYBG1, HSPA5, GRIK2, ARHGAP24, ESR1, KCNH5, LUZP2, AMPH, PLCL1, DSCAM, ARHGAP6, GRID2, PLPPR5, NIN, MYO16, TMEM59, USH2A, RSPRY1, SYT1, PRKCA, RIT2, TRPC4, ZNF423, DGKG, CNTN5, PDE4B, MEIS2, MYO5B, ADAMTS12, TSPAN12, NPNT, MCTP1, ABI3BP, FOXN2, LRPAP1, GRM7, ANK3, SYNPR, PDE7B, ZAN, CPNE8, TBXAS1, DNER, NRXN3, ADGRV1, CA8, IL17RD, IQCM, RIPOR3, MYOF, SGCZ, ADAMTSL1, SEMA3E, ADGRL2, PIK3C2G, ACVR1C, PARVA, EFTUD2, LYN, CNBD1, LY6K, KCNQ5, CSGALNACT1, ST7, IKZF2, FUT9, ARHGAP15, SLIT2, DLC1, TMEM132B, GRIP1, RNF150, TAFA2, EFCAB3, COL19A1, DCHS2, SHC4, PHIP, SORCS1, SVEP1, DHX32, MPPED2, HMGB4, CCSER1, DPYD, BNC2, FRMD4B, SDF2L1, CNTNAP5, ARHGAP42, SNAP91, FRMD4A, SLC9A9, WDR72, SPATA16, GRM8, MLIP, PRUNE2, NKAIN2, RAPGEF2, OSBPL6, NAALAD2, KCNB2, TLL1, SORBS2, PPFIA2, HIF3A, FMN1, EFHB, MARCHF11, VRTN, NTN4, GPM6A, LSAMP, UTRN, SGCD, KIAA1217, SEMA3A, LRMDA, IGSF11, SLC26A11, CHST9, CEMIP2, TENM2, LRRIQ1, MAGI2, MGAT4A, IMPA1, PDIA6, CNTN6, EYS, ITPRID1, PTPRB, AFF2, PCSK5, XKR4, MCTP2, RPS6KA2, ABCB5, ANK1, PRKCE, PSTPIP2, NCKAP5, MED12L, CNTN4, AK5, RPS14, SLC25A13, ZMAT4, NEBL, CEPT1, TMEFF2, GRM5, THSD7B, EPHA7, CACNG2, THSD7A, EFR3B, DLG2, CCDC170, CACNA2D1, ATAD5, TOX, IL12RB2, LRRTM4, SYT16, GABBR2, SYK, RALYL, SNTG1, DAZL, SLBP, MYO3B, NAV3, DTNA, PLD5, PREX2

Column: 41467_2026_77781_MOESM9_ESM.xlsx-morans_I_track_genes-Pseudotime-associated_change_score_for_human_macaque_and_tree_shrew_conservation_based_on_Moran_s_I
Genes (23): NKAIN2, KCNQ3, CACNA1A, JMJD1C, MAGI1, MSI2, KIF3A, NPAS3, PTPRM, BNC2, PPP1R9A, PPP2R2B, CACNA1B, CDC14B, SPOCK3, SNTG1, MAST4, AUTS2, WWOX, NCAM2, AFF3, CNTN4, DLG2

Column: 41467_2026_77781_MOESM10_ESM.xlsx-Conseverved_Markers-Unnamed_23
Genes (795): FBN2, TMEM165, AHCYL2, IQCH, PHTF1, MTF2, PRSS54, EMSY, ZC3H12C, FBXW11, ACTR2, BCL2L14, TBC1D32, NAA35, CNTRL, ARID2, RIMS2, SUMF2, CCNT2, SUN3, PTBP2, SEL1L2, GMDS, EXD1, CCDC73, CCDC28A, SAXO2, RBFOX2, ATXN7L1, ROCK2, DCST2, FAM184A, ATP11B, KHDC4, FAM228A, RAB10, DIAPH3, NCOA3, CD37, RECK, RALGAPA1, KIF24, TCF7L2, ALLC, NUMB, FGFR1OP2, FANCD2, NOP58, DPEP3, SOS1, GLIPR1L2, PDE10A, TOP1, DAZL, PDS5A, DEPDC1B, GPHN, HMGB4, NCOA5, HFM1, TRPM7, SGPP1, ATP2A2, TMEM144, FMR1NB, ERCC8, ARMC2, CENPW, OAZ3, MAPKAP1, C2CD5, SAFB2, SACM1L, NSD2, RETREG1, RICTOR, ETFA, DEUP1, CCDC192, PIWIL1, PHIP, DRC2, FNDC3B, DOT1L, ALDH1A2, SPATA16, MYEF2, MEIOB, EXT2, DOP1A, FANCL, CADM1, RNF10, CABIN1, RNF32, SPEF2, SLC26A8, PRPF3, COG6, TDRD7, PFKP, CCNH, CEP290, EEA1, DNAJC10, VCPIP1, NUP88, CTCF, ECHDC1, DNAJC1, CATSPER4, BUB3, SENP1, ROCK1, VPS54, LRPAP1, NDC80, KIF18A, ABHD17B, ZSWIM7, EVL, DDX6, KLHDC1, AHCTF1, STK39, CIT, STK38, COX20, CEP63, ORC3, CEP44, TBC1D5, SAE1, SUGP2, ZAN, CFDP1, MAP1LC3A, KCTD19, LRRC74A, SNX14, TDRD12, RAB28, DDX46, STIL, EPS15, NDUFS1, PFKM, TRMT1L, OLA1, TSGA10, FBXW7, PRPF6, PTPA, DNAAF1, CUL4A, IQCF1, XPR1, PRKD3, MOK, CNOT4, TDRD9, CDK19, ADAM10, CNOT1, PTPN4, PRPF40A, PAN3, SMC1B, SIRT3, L3MBTL4, PTEN, POMGNT1, NIPBL, PJA2, NDFIP1, BRDT, GALK2, CREBRF, NDUFS4, DAW1, SHOC1, MAN1A2, DAZAP1, ELOVL5, KCNIP4, SRSF10, HABP4, GPD2, RFX8, PIK3C2G, PHF21A, USP47, MED1, FCHO2, RABEP1, XPO6, PMFBP1, NSF, MBD6, TAF15, FHAD1, RFX4, LIN7A, BRD8, PPM1B, AKT3, PHLPP1, SETX, HDAC11, CERS3, RTTN, ELF2, CDS1, ANGPTL1, ARMC8, KANSL1L, MDC1, ABCA5, SLBP, STK4, RSPH1, CACNA1H, ADTRP, PSMD1, PTAR1, TMEM190, AKAP9, CRK, DLG1, CAGE1, NCKAP1, MED27, HPSE2, IZUMO1, TMEM38B, RANBP17, BTBD1, RALGAPB, DALRD3, ILF3, CXXC1, EPB41L5, CNOT10, SNAPC3, BRAP, XPOT, PMM2, RBL1, KIF14, DTL, ARL6, AMD1, MIS18BP1, SETD5, ZC2HC1C, CLASP2, DMXL2, PIKFYVE, GRK3, CEP78, RDX, DNAI2, TOPAZ1, TTK, MLH3, CTNND2, DNAI1, SMC4, TAF3, PSPC1, CATSPERT, MKLN1, BPTF, DNAH6, SLC4A8, DRAM1, CDCA8, DNALI1, SAFB, KCNU1, WDR31, BABAM2, METTL15, MAU2, CDK13, MOV10L1, NDEL1, RANGAP1, AP1M1, EIF4E, ATXN10, ULK2, SPPL3, AGO3, RALGPS2, TTLL7, DNAJC8, RNF216, ELOVL2, HSF5, SNRNP40, CD46, ZFHX2, HECTD4, RBM25, FUT8, MORN1, ARHGEF11, STAU1, FBXO11, PPFIA1, COPA, SMURF1, DPH6, CATSPER3, EEFSEC, SETDB1, EXOC6B, SLMAP, YY1, RAD9B, ZWILCH, ORC2, TAOK1, RFX7, UGGT2, TOR1AIP1, VWA3A, DNM3, PIGL, WNK1, CCDC38, NAA15, NAA40, PPA2, GIN1, ATF7IP, GFPT1, RNGTT, IDE, EPB41L2, SPDYA, OSCP1, LTN1, CCDC18, EIF4ENIF1, ATP8B3, PACRG, GPAT2, DGKD, PPP1R12A, EDEM3, KHDRBS3, SEPTIN12, KLHL18, SIK3, PPIP5K1, MTREX, PPP2R2B, CBX5, NUP155, PCBP3, MDH1B, SLC7A6, TMEM232, TCF12, NHLRC2, PIGN, CSNK1G2, STAG1, ING2, SFMBT1, VEZT, UBR1, ASRGL1, JMJD1C, AGFG1, TEAD2, EFCAB5, CCDC158, ZPBP2, CCAR1, SEC22A, CEP128, TCERG1, PRKAR2A, UBXN8, ACTRT2, MROH2A, TPR, TBP, TFAM, USP25, CAMKMT, CCDC171, PTBP3, ERICH2, COPS3, FSIP2, CCDC175, PHF14, PPP2R3A, NCAPG2, SPATS2, DZIP3, CCDC179, KDM5B, MTR, HNRNPH3, CD2AP, ZC3H6, HORMAD2, LY6K, NSD1, TESMIN, MSH4, NCAPH2, WAPL, PLK4, REV1, USP6NL, REXO5, CNTLN, IFT43, CPSF7, RAI14, ADAD2, AK9, ATXN2, HMOX2, LYST, CCDC112, STIM1, EDNRA, YBX2, TRIM69, PARP9, COG7, NBEA, YTHDC2, LPXN, ZBTB44, KIF3A, RSBN1L, VCP, NCOR1, ZFYVE9, NDRG3, SLC36A3, RUNX2, PPP4R4, BRCA2, RB1CC1, PRPF8, NEK9, DHX30, SCMH1, KAT7, ARHGAP35, POLH, SMURF2, POLN, MARK3, ARID4A, SNX27, GART, LRTM3, DRC7, OGDH, SLC25A28, RNF17, AAK1, LEMD1, CTNS, CPEB3, CCP110, RADIL, CENPF, NFAT5, SNRNP70, SYCP2, GPATCH8, VKORC1L1, KANSL1, CST8, STAT4, DOCK7, KNL1, KANSL3, TRPC1, SF3B1, ADAM2, ASH1L, NSUN7, SNAP23, BUB1B, CCDC91, LIAT1, NCBP1, BBX, SHCBP1L, TPPP2, MACROD2, KHDRBS1, BOLL, SPAG1, CCDC148, GID4, RMDN2, SSH2, SH3GLB1, SMYD3, LRRIQ1, STKLD1, PDE3B, DENND5B, PRRC2A, ATP6V0A1, S100PBP, FBXL17, LUC7L2, TTC28, NR2C2, CARF, CATSPERB, SENP7, CNEP1R1, SETD2, CLASP1, SP3, JARID2, ADAM18, FAM135A, LRRC41, SUN5, XRN1, TMEM67, MED13, SMCHD1, MYBL1, FAM81B, WDR53, NCAPD3, SENP6, TTC29, SIRAL2, SPAG16, CHD5, ERCC6L2, CCNA1, LPP, BCL2L1, PCMT1, DNAJC27, AKAP3, TIAL1, MICU3, WDR62, DMXL1, DNAH3, HIPK3, LUC7L3, SLF1, BICRAL, EPB41L3, TANC2, CDC37L1, MYO15A, MYCBP2, OTUB2, GALNT3, HELZ, CDC20B, STAG3, TASOR, POLQ, CWF19L2, SLC22A16, ECPAS, TTC39A, RPS6KA5, PWWP3A, UBN1, SIRAL1, ACTR6, SSX2IP, MROH2B, GALNTL5, SRSF7, EPN2, QKI, MROH8, VWA3B, ATRN, SYCP1, ART3, CCDC172, SGMS1, ST6GALNAC2, UPF2, PKMYT1, CCDC88A, HACE1, IQCF6, ACBD6, CDKAL1, FLACC1, DCC, TXNDC16, FYRD1, AMZ2, GRAMD1C, SLC6A16, RC3H1, GSPT1, PHYHIPL, PTCHD3, BIRC6, DCDC2C, ATF2, FER1L5, LRCH3, PAQR7, GPATCH2, FKTN, ATR, PAFAH2, JPT1, TSBP1, MICU2, MGAT4D, DPP8, RERE, MYO9A, LRP6, CFAP54, PTK2, NEO1, SRPK2, CNBD1, ACAP2, TNPO3, SPAG4, MARCHF6, ACVR2A, RBM44, RIBC2, ZMYM5, STK33, PDILT, CENPE, MTX2, FHL5, WDR70, CCDC191, DRC8, PKP4, PRPF38B, ACSBG2, DGKH, IQUB, AKAP11, CIB4, CFAP299, ZNRF2, TBL2, TLK2, ITCH, THOC1, KDM2A, CELF1, PBRM1, NUDCD3, LRRC19, OPA1, PRP4K, LRBA, DYRK1A, AUTS2, FAM217A, NSMCE2, TNP1, MARCHF11, ADD3, WDR27, FSIP1, PKN2, ATAD2, TACC3, TEX15, MROH9, PBX3, MCM7, SPACA1, INIP, CCDC63, PDE4B, PIWIL2, KLHL12, MED17, STXBP4, SRPK1, TTLL11, ULK4, DCST1, APC, FAM204A, HECTD1, ATXN2L, WIPI2, GDPD4, IQCM, KTN1, FAM186B, SLC39A13, SF3B3, DDIT3, GOT1L1, TRIM17, GRIN3A, GRIK5, AFDN, ERGIC3, SLC38A9, TROAP, IMMP1L, MYO5A, FANCD2OS, PDE1A, RCOR3, ZMIZ1, LETM2, MARCHF7, ZFR, STPG2, FAM216A, CCDC62, P2RX3, USP50, MLLT10, LRRC72, CERK, TMEM217, TRMT13, CCT6B, PBX4, SAXO1, CEP85, SLC66A2, BANF2, RNF44, SCAI, PHF7, ILRUN, SPATA18, LMAN2, KIDINS220, DRC10, PFDN1, ENTHD1, CNTROB, HEMGN, KIF20B, PHF3, FOXJ3, ANO5, RAB11FIP3, FRYL, RAD54L, PI4KB, CEP57L1, G3BP1, RNF115, NF1, SLC9C1, SND1, CEP126, IGSF11, CCHCR1, ZMYND11, PLCZ1, KLHL10, TBC1D19, UBR5, FSHR, WDR73, HNRNPLL, ANKRD31, TANK, EZH2, SLC4A7, MAP3K5, CFAP45, SPATA3, PKD2L2

Column: 41467_2026_77781_MOESM11_ESM.xlsx-human_stage-specific-Unnamed_6
Genes (719): COPRS, CACYBP, TMEM191B, PEBP1, SLC6A16, CNBD1, DES, ULK2, GARIN3, TOB1, DNAJC5G, TTC14, PTK7, RFX4, TBL2, PDE5A, HENMT1, CCT6B, NDUFAF7, RPS19BP1, MACROD1, AGMO, YPEL1, CETN3, CHRM2, BBIP1, SPMIP9, THOC7, PFN4, SPDYA, CATSPERE, XRCC4, CHST13, CBX1, PDE10A, DNM3, RNF115, RALGPS2, SPMIP10, RB1CC1, DCDC2, ERI2, DBF4, SLCO6A1, HSP90B1, MT-ND3, SLC26A8, CCDC14, WFDC3, MAFG, APH1B, KCND2, CFAP299, COL9A3, LYRM7, GNPNAT1, HNRNPM, RPS17, REDIC1, CFAP46, CIAPIN1, SEPTIN12, HNRNPA3, DNAI1, TIAL1, ZNF385D, FANCL, PTPRD, N4BP2L2, KCNAB1, WASF2, LACTB, REXO5, STRBP, HNF4G, HDAC9, CFAP97, CD320, PPP1CC, NOVA1, PIP5K1C, SQSTM1, KATNBL1, GLT8D1, ANKRD36, PSMA8, VRK2, PPA2, EMC7, TGFBR1, SCCPDH, HSF5, SLC38A7, ADAD2, COMMD10, SLC25A31, SPDYE3, TBX1, CCDC42, AKAP12, AAK1, ZNF318, POLG2, P3R3URF-PIK3R3, FAAH, TERB2, TLCD3B, VCX3B, SCP2D1, BAG2, MYO1H, COMMD8, SFMBT1, SYNGR4, HSPA1A, TUBA3C, H4C3, MANF, SUPT20H, TP53TG5, SCML1, NKX6-1, MT-ND1, GRM5, SLA, TMEM254, NEK5, XKR6, DKK3, H3-3B, TBPL1, UBE2V2, NDUFC1, NDUFB4, SPATA22, DZIP3, HSP90AA1, PPP1R1C, SMDT1, ACTG1, ZBTB1, TMEM190, USP1, CEP70, STK11, TTC19, RETREG2, DNAAF8, MPHOSPH6, PRICKLE1, TNP1, NDUFAF1, SPPL3, MRFAP1, AHCTF1, ACTR2, MSH4, PTPN22, TTLL9, EIF4H, SPATA12, BUB1, CABS1, HYCC1, GLIPR1L2, SEC61G, PAM, PLEKHA5, GGTA1, DHDDS, SYCP1, TSACC, SIRT2, KIAA0825, TMEM275, ANKRD7, CSMD3, DNAJB8, SYN2, YES1, ROMO1, ABCC1, ZNF491, SETX, ERH, GRAMD2B, PPP1R35, PABPC3, CAMKMT, WTIP, P2RX7, ANKRD30BL, OBSL1, GRAMD1C, LRRK1, CEP128, PSMB5, CDKN1C, COX7C, RPL39L, ANKRD62, FUT8, MRPL19, SIRAL2, BIRC5, EYA4, MT-CYB, GSTM3, SYCP3, NHLRC2, ZCWPW1, PHYKPL, RNFT1, BOLL, IFT74, EMC2, PENK, SLC2A14, NDNF, SGMS1, KIF20B, CRB1, MGAT4D, SUMF1, HSPA5, HSBP1, SAC3D1, ANKRD18A, CHSY3, CLGN, CBY2, CEP57L1, YBX1, SERBP1, TCF7L1, TXNDC2, SYCE1L, TPRKB, FABP5, PNMA1, ETFRF1, TMEM220, ZNF148, MAPK3, DYNLT2, TOGARAM2, ABHD1, TUBB4B, DDX25, GSPT1, GLRX2, CISD1, EIF4A2, CETN1, VWC2, IZUMO3, ZNF644, RARA, ZNRF2, RCN2, ZMYND10, ASPM, DAZAP1, BRINP3, UBE2T, GLCCI1, DNAI2, VCX3A, KLF6, TTLL1, AQP5, RBMXL2, YWHAQ, EIF5AL1, TBC1D12, POTEF, SUGCT, UBA2, MTX2, ASGR1, DNAJB7, SNX14, FMR1NB, MRPL47, CATSPERD, UNC50, TRIM14, XRCC6, LRRTM3, TPK1, PSMD3, CLOCK, TPD52L3, TMEM270, NPM1, NPIPB15, FBXL7, DYNLT1, HEMGN, RIBC2, LARP1B, ISOC2, PSTK, PTGES3, EFCAB5, PARPBP, NPIPB6, TM2D1, ARL3, HNRNPH1, GGA1, FAM184A, SAMD13, ANKRD30A, TMIGD3, HORMAD1, PRM2, CRISP2, CALD1, LEKR1, ANKRD36B, TWSG1, TBCA, ZNF367, STARD6, PBK, TUBB6, CBX5, TNRC6B, SYCP2, RELN, GFI1B, NACA2, LYPD4, LYAR, CREBRF, DPH6, PINK1, OPN5, ART3, MRPL43, ACTL6A, FAM186A, POLK, H2AC1, POTEH, SPACA1, ME3, FBXO15, ATP5F1B, TPR, VAMP8, ZBTB32, PIWIL1, NFKBIB, IRF1, UQCR10, SPATA4, IRGC, ZNF608, ANKRD18B, CLDND1, RMDN1, SPATS1, FAM174A, CRYBG3, GLB1L, ACYP1, MT-ND4, TTC39C, PPP1R2B, DECR1, RPS15A, DPY19L2, IZUMO4, CEP63, CKS2, YEATS4, SQLE, TRDN, TUBA3D, SEC62, MT-ND2, PSMD4, COMMD4, COL20A1, SSNA1, LY6K, ELOC, FBXW4, PSMG1, ITPR3, GRK3, MRPS15, TESMIN, ANKRD30B, CCDC175, EVX1, TAC4, NDUFAF3, AGO4, TOPORS, NEU3, MRC2, GNAS, MRPS9, RNF6, TEX264, CFAP53, PNISR, LAPTM4A, PTPRQ, DACH1, PABPC1, DBI, SDC3, SPACA3, SPAG9, SCGB2B2, REXO2, ZNF846, NUTM1, TYMS, ADGRG1, NBEAL1, CEP44, MLLT10, IGLL1, IFT122, PPP2R2B, TMEM243, CENPC, FBXO25, ESRRG, GCSAML, TMEM150A, SAYSD1, MRPL54, PDXK, CDC25C, ASRGL1, SNW1, MORF4L1, EIF5, PIGL, TRIM28, GPHN, GULP1, STK31, MRPS14, GADD45GIP1, CMTM2, SATB2, MARCHF3, ACTR10, FOXP2, ARHGAP22, KCTD19, SCMH1, RUVBL2, CATSPERG, TUSC1, AK2, ZMYM4, ESR2, MKKS, EXD1, INO80E, SURF4, TANK, NRG4, HNRNPH3, FNIP2, ETFDH, GLIPR1L1, CCDC83, ITGB6, CNTLN, RNF151, DMRTC2, FAM227B, CCDC112, SLC4A7, NUDCD3, ADD3, ARGLU1, SRSF11, ARHGAP5, TRIM11, ACER3, PGAM2, PTRHD1, RASGRP1, GAS2L3, DNAJB1, ADAM18, DNAJB2, SPAG6, CCNA1, PSMA4, PDE3B, DNAAF1, MYO19, ZPBP2, HSPB9, NME5, UBL5, CD47, LACTB2, MBD1, TEX30, DNAH8, LELP1, PCDH7, PLEKHB2, MKRN1, CUTC, SLCO3A1, DZIP1, TMCO1, LYL1, POTEC, NSUN6, GARIN4, CITED4, CTSL, SLC9B1, SELENOS, SBNO1, FAM162A, GBX1, CC2D2B, EXOC1, SNRPE, GTF2A2, ZWILCH, TRAPPC12, MT-ATP6, ALG8, SRRM5, ATP5F1E, CCDC200, TUBA4A, SPATA16, UAP1, CYP19A1, TSSK6, ALG14, STK39, ATP5IF1, RBM46, PTBP2, TSN, CFAP43, PSIP1, CATSPER2, H2AZ1, LIN7A, SLC2A13, CLSPN, GPS2, MT-CO2, DUT, FRRS1L, ZNF652, PRM1, MED12L, SHROOM3, KIF5B, SNAP91, CTSF, SSR3, ATP6V1G1, MEIOB, SNTG1, FAM241B, PTTG1, TEX101, ANAPC16, FRS2, SLC22A16, ANTKMT, SMARCA2, SPATC1, ARL4A, NPIPB2, SNRPD1, SPINK2, ADGRB3, LEF1, ELF2, CCP110, PRSS21, AUTS2, MMADHC, ATP5PF, GABRB3, MT-CO1, ANXA4, WDR48, SCAF11, NUF2, YBX3, HPCA, ANGPTL1, BUB3, FRYL, DLG1, SLC9C2, PTAR1, AKAP6, PXYLP1, CCDC110, ARL4D, DUSP15, HACE1, EHD1, CAPNS1, TERF2IP, ACSS1, SESTD1, SHISA9, SLC12A6, SRP9, ANKRD36C, ADAM2, BOD1L2, FAM187B, PPP1R2, CAVIN3, TBK1, P2RY14, MIS18A, SH3GLB1, DYDC1, SETD2, IMMP2L, DLC1, FAM209A, NUDT4, DLG2, LRWD1, IQCF6, HNRNPA2B1, LDHAL6B, CERS3, CCDC38, RPN2, SLC25A41, CDRT15, UBN1, LZTFL1, ASCC3, CDK5RAP3, NPIPB8, SPZ1, PCBP1, HMGB2, FBN2, KRT10, TUBA3E, ADIG, SMKR1, TOMM7, COX7A2, SPATA31H1, RGCC, SHCBP1L, MT-CO3, BAZ2B, PDHA2, FBXL17, TMPRSS12, PTBP3, TMED10, AGPAT4, DAW1, UBE2J2, NAA20, CEP126, MRPL34, CUL9, BSG, SLC9C1, ATP8B3, CDKN2D, DLGAP2, DESI2, RAN, PPP1R2C, KPNB1, LDHC, H2AJ, STK33, SMURF1, FAM216A, SSBP1, CCDC80, COX6C, MAGI2, ATP6V1F, HSPA2, SPANXN3, DNAH12, SOD3, PALS2, CCDC185, IHO1, UPF3B, HDDC2, WDR70, CLSTN2, LRTM3, VDAC3, MEX3B, NDUFB3, TEX29, BCAP29, MARCHF11

Column: 41467_2026_77781_MOESM11_ESM.xlsx-macaque_stage-specific-Unnamed_6
Genes (625): DENND6A, SLC10A6, B3GLCT, PDE8A, AGMAT, CAMKMT, STARD6, SHCBP1L, SLC9B1, CCDC154, SLCO3A1, LPGAT1, SLC44A5, CTNNAL1, IFT74, KLHDC1, JMJD1C, PPP1R35, BUB1, MAP4K5, COL3A1, OBSL1, PPP2R2B, TARS3, SEC22A, AHCY, COX7A2, PSIP1, MLLT10, IQCM, SLC25A21, HS1BP3, MAML3, MCM9, IL17RD, EXOC1, GFPT1, SETD2, PPARGC1A, AGFG1, RB1CC1, RUNX1, CALCOCO1, SYT16, LIN7A, TMPRSS12, ZFR, PBX4, RASSF1, API5, YY1, DYNLT2, ZSWIM8, TERF1, SETX, ELF2, PIAS2, MCCC1, CREBRF, XRN1, BRIP1, CEP128, CCDC83, KCTD20, SOS2, CIBAR1, PALS2, ATP8B3, VPS28, NTN4, STK11, STRBP, TRERF1, WDFY2, SNAPC3, RC3H1, MIF, COG1, B3GALNT2, SERTAD2, TBPL1, CNBD1, RIN3, VIPR2, RANBP9, LEF1, CCDC27, MYCBP2, CFAP298, DMTF1, COL9A1, GALNT3, PLEKHA5, NOVA1, ADAM18, MDC1, DNAI2, ARL4A, STK31, SPATA22, KCNQ1, FBXO10, OXSR1, PTCD1, LRCH3, ABHD3, BRCA2, TMEM254, WDR62, DNAH2, RABGAP1L, RHBDD3, HDGFL3, ZCWPW2, TTC34, C7, RXFP1, ANAPC11, SUMF1, PIWIL1, GLS, TEX51, ZNRF2, RBMS1, CFAP299, SPAG6, PCLO, NKAIN3, SYCP1, PRMT8, STON1, SFMBT1, TAF3, CCDC171, CENPW, INPP4B, LIFR, NEU3, LMAN2, CREB1, ASRGL1, STK3, PPP3CC, PPP1R12A, SLC9A9, C2CD5, ERN1, KPNA4, MELK, LPCAT4, GRAMD1C, PDS5B, FBN2, CNTLN, SLC4A7, LRRC4B, HDAC9, ZFPM2, RBAK, SMC4, SRSF10, CPNE9, UBL3, REEP3, LIMCH1, EXD1, FRYL, DNM3, LANCL2, TMEM201, PDLIM5, PSMB9, CALM3, EEA1, PCDH9, RALGPS1, PHF14, RUBCNL, ZNF385D, RSPH1, SYCP2, SPATA33, PPIP5K1, EFHC1, HECTD4, SLC30A4, ZNF75A, ENTHD1, PRDM5, PHF7, BCAS3, PAX3, REXO2, LRRC19, LDHC, PABPC1, UNC5D, ARHGAP15, H2AJ, UBR5, RCN2, P2RX3, FAM178B, PEX1, POLR2E, ECT2, EPN1, MARCHF11, CHCHD6, KLB, WWOX, ABCA5, CCDC88A, RICTOR, DBF4, MPHOSPH8, ALKBH7, GEN1, FHIP1A, ATP5IF1, PATL1, MKLN1, FAXDC2, HINT1, BMP2K, NEK7, RALGPS2, CUL4A, SLC24A5, PTPMT1, ZNF654, RABEP2, PHF21A, SMC2, ADAM9, ADAMTS3, TPR, WDR35, LUC7L3, INO80E, SYN3, PATZ1, RB1, METTL15, UPF3A, G3BP1, PPIA, IVD, ADAMTS6, SH3D19, ARHGAP28, MARCHF6, MEMO1, RASA1, TEX101, XRRA1, MRPL43, MORC1, SPAG16, FSHR, GRM5, SPATA16, HYCC2, TBC1D32, NKX6-1, BRSK1, QTRT2, WDR27, ITGA8, MEA1, CBX1, RNGTT, FAM184A, DSCAM, LY6K, CCDC63, KCTD19, CCP110, NSUN7, TTC28, IKZF3, NME9, TIAL1, CSMD3, DYDC2, PPP2R5C, CNOT10, GLIPR1L2, TNP1, CCDC175, NLK, NBEAL1, ASCC3, PNISR, TBP, REXO5, RAPH1, KCNJ16, PATE2, ETNK2, MED12L, ZNF444, NME5, ZNF609, DCST1, FGGY, DCDC2, BBS9, GRIA4, CASD1, ACADVL, MMP9, CATSPERB, TARS1, CEP63, SPPL3, KRT10, ZFTRAF1, TSC2, PTBP2, GLIPR1L1, PLCL1, RPAP2, RBM46, PTBP3, KTN1, HMBOX1, ASH1L, KIF20B, IZUMO4, CDC25C, RSBN1L, CATSPERG, ZNF574, ARHGAP5, RANGRF, COL5A3, NECTIN3, THAP7, WDR64, SRSF2, ST6GALNAC3, EDNRA, ZC3H6, KNL1, N4BP2L1, CDK19, CD96, YBX2, ASZ1, GRIN3A, HFM1, SLC9C1, HYLS1, ABCC2, BRDT, GPR85, LRRC41, ERBIN, SUGP2, STXBP4, ANKRD24, ADGB, RNF17, ARMH1, CLGN, GRAMD4, TANC2, TFR2, L3MBTL4, ATP6V0A1, CCDC38, EPS15, SCMH1, RTTN, FBXL17, UBOX5, IPO7, CD163, ANGPTL2, PPP4R4, IFT88, PLK4, CDH12, TAS2R46, ACBD6, KIF5B, MYO15A, LMLN, FUT8, DPP10, PEPD, PCBP3, MBNL2, UBR3, DCBLD2, DBI, HORMAD2, KAT6B, AK9, REEP5, MRPL34, ART3, CCNY, TBX1, TMCO5A, PLAAT1, CDC20B, MROH9, ATRNL1, AGTPBP1, SEPTIN12, BCAP29, USP45, SESN1, PKMYT1, COX6C, CLSTN2, HMGB4, TNP2, KIF24, SLC26A8, ADD3, CENPP, KLHDC10, TLK1, TSBP1, NFIC, FMN1, UBE2E2, WDTC1, SLCO6A1, PPFIA1, GCSH, TOP2A, PSMD8, TAOK3, SORCS3, PCDHAC2, ARHGAP20, LRMDA, DRC7, MTCH2, HSBP1, PDE3B, SRPK1, GASK1A, SNRNP70, EFR3A, NEK10, ATP6V1F, SLC9C2, VKORC1L1, LARP1B, CTSS, PLG, CCDC14, HSF5, LUC7L2, FLT1, RHOBTB1, AGO4, LPCAT3, ZNF608, TOM1L1, STRC, SLC25A32, NME8, ERI2, ADAMTS7, NOL4L, TMEM217, ZNF133, ATR, KASH5, KIZ, GRM8, IMMP2L, PDE10A, RAP1GDS1, MYO9A, LCORL, CRB1, PARP9, PPA2, HNRNPLL, SMURF1, SLC2A13, CATSPERZ, SCAPER, GLRA1, ZBTB32, RANBP1, SLC12A6, LUZP2, TTLL5, USP24, PEBP4, CATSPERE, ARL15, GRIK5, NRXN1, ZFP64, SPAG8, STK33, SLC4A8, CCSER1, GPANK1, ZNF638, LPXN, SYN2, SLC2A14, SAYSD1, ANKRD30A, RFX4, VAV3, MIS18BP1, PKD2L2, CEP43, IDE, ZNF652, GPC6, CCDC7, METAP1, TENT5C, TRIM17, KDM5B, MAP3K20, NSMCE1, MTF2, ZNF148, KRTCAP2, LHB, EDIL3, ASPN, HDAC7, RBPMS, PSMA8, CCT6B, CETN3, DZIP3, FANCM, SH3GLB1, CCDC136, MIPOL1, ADAM2, DOCK10, DENND1B, ANO5, BOLL, CNTD1, RIMKLB, SLC4A4, PTPN22, TESMIN, CLEC16A, GSTCD, CEP126, CETN1, HACE1, TACC3, HDAC11, DDX39A, LRTM3, ARFGAP3, ARID4A, TMEM190, DNAL1, CDH26, SSH2, POLH, CRPPA, NIPBL, ZMYND10, CDYL, ABCA12, SPDYA, PUS7L, IGHMBP2, MAGI2, MINDY2, HORMAD1, COL5A2, ANGPTL1, TLK2, MKX, USO1, NDUFS6, EIF4ENIF1, ANKRD30BL, PIWIL2, NAA35, RAI14, ZNF644, RFX8, NALF1, SCN9A, ZNF181, CD36, TESC, RNF220, SFR1, LYAR, SRSF7, TTC38, EHMT1, GULP1, GPATCH2, STK38, WDR70, HYCC1, TPK1, RSRC1, SGMS1, EFCAB5, COX16, PRM2, DNAAF1, BCR, STK39, DPY19L1, HNRNPM, ERMP1, SVOP, MRPL51
